Paper: PMC4384360
Gene lists read by software from the paper's tables and supplementary files (Rummagene). Names were converted to human gene symbols, whatever the organism studied; row order is not kept.

Column: 13058_2014_Article_460.nxml--NCBI_symbol
Caption: The dGene program is an updated version of the druggable genome concept introduced in **2**  Categorization of single-nucleotide variants in 77 breast cancer tumors using dGene: 37 dGene entries present in at least 2 out of 77 samples, organized by class and patients affectedCASRGPR112AGTR2MC5ROR2L2OR51B5PIK3CABIRC6CPAMD8COL28A1COL6A3AGBL1CPVLPCSK5RELNSENP7USP9XPTPRFPTPRUSSH3MAP3K1TTNATROBSCNSMG1ALPK2BRAFDCLK3LRRK2MAP2K4TAF1LTBK1ULK4INSRRKITPDGFRATEX14
Genes (37): ADGRG4, AGBL1, AGTR2, ALPK2, ATR, BIRC6, BRAF, CASR, COL28A1, COL6A3, CPAMD8, CPVL, DCLK3, INSRR, KIT, LRRK2, MAP2K4, MAP3K1, MC5R, OBSCN, OR2L2, OR51B5, PCSK5, PDGFRA, PIK3CA, PTPRF, PTPRU, RELN, SENP7, SMG1, SSH3, TAF1L, TBK1, TEX14, TTN, ULK4, USP9X
